Paper: PMC8792228
Source: Rummagene, which extracts columns of genes from supplementary tables. Genes are given as human symbols even where the study used another organism, and not in the table's order.

Column: DataSheet_2.xlsx-Figure_3F-mRNA_expression_data
Caption: Click here for additional data file
Genes (15): MAP1LC3A IFITM1 IFIT2 OAS2 ZNF395 NAA25 OAS1 PFKFB4 NDRG1 IFIT3 HSPH1 IFI6 NAA20 POFUT4 RASD2

Column: DataSheet_1.docx-1-Gene_Name
Caption: nitrogen immediately after surgical resection. The information of breast cancer patients was provided in **Supplementary Table 1**  Click here for additional data file
Genes (17): OAS2 ZNF395 HSPH1 NAA25 GAPDH PFKFB4 IFITM1 IFIT3 MAP1LC3A NDRG1 OAS1 RSAD2 IFI6 IFIT2 IFI27 POFUT4 NAA20

Column: DataSheet_1.docx-3-Gene_ID
Caption: nitrogen immediately after surgical resection. The information of breast cancer patients was provided in **Supplementary Table 1**  Click here for additional data file
Genes (98): YPEL1 QSOX1 PRELID2 VEGFA CGB7 ANKRD30B EFEMP2 GBP1 H1-0 BATF2 SYDE1 KCNJ2 FNIP1 KDM3A PLEKHA4 EGLN3 RASGRF1 ARLN ENO2 CMPK2 PLAAT4 ROBO2 INSIG2 TNFSF10 IFITM3 RORC SLC2A1 ODAD1 HLA-A SCNN1B MTMR11 ARHGAP15 SYBU GPR146 SACS TMEM74B HK2 KRT17 ZNF395 ZC3H6 HSPH1 NDRG1 POFUT4 ERO1A NFATC4 HSPA8 CASP14 CFB ISG15 CHURC1-FNTB IFI44L MAPT UBA7 IFITM1 MX1 XAF1 IFI44 HERC5 IFI27 RHEBL1 MST1 STMND1 AMPD3 RTP4 IFIT1 MXI1 DDX60 IFI6 OAS2 CCN5 OASL KDM7A OAS1 APOL1 KRT80 ST8SIA6 PGF IFIT2 PPM1K GSTM5 VLDLR MAP1LC3B2 RSAD2 WSB1 PFKFB4 LGALS3BP KLK10 LDLRAD1 HELZ2 HERC6 ANGPTL4 RCOR2 GOLGA6L7 CCL5 ALDOC IFIT3 DPYSL4 SCNN1G

Column: DataSheet_1.docx-3-Gene_Name
Caption: nitrogen immediately after surgical resection. The information of breast cancer patients was provided in **Supplementary Table 1**  Click here for additional data file
Genes (99): ENO2 LGALS3BP ERO1A IFI44 SCNN1B DPYSL4 ISG15 RORC CASP14 CCN5 SLC2A1 RSAD2 ZNF395 BATF2 HK2 KRT80 H1-0 SCNN1G PGF CMPK2 IFI6 PLEKHA4 FNIP1 MTMR11 KCNJ2 ROBO2 ZC3H6 MST1 HERC6 WSB1 VLDLR OASL ANGPTL4 IFIT3 HSPA8 OAS1 IFIT2 TMEM74B ARLN STMND1 POFUT4 VEGFA ODAD1 SACS PPM1K RASGRF1 HERC5 ST8SIA6 SYBU HLA-A DDX60 ARHGAP15 EFEMP2 PLAAT4 EGLN3 RRM2 PFKFB4 QSOX1 ALDOC PRELID2 IFITM3 GPR146 KRT17 RTP4 INSIG2 GOLGA6L7 MAP1LC3B2 CHURC1-FNTB IFI44L HELZ2 CFB NDRG1 CGB7 AMPD3 APOL1 RCOR2 TNFSF10 YPEL1 LDLRAD1 SYDE1 ANKRD30B IFIT1 NFATC4 RHEBL1 MXI1 OAS2 HSPH1 GSTM5 XAF1 IFI27 CCL5 KDM7A GBP1 KLK10 KDM3A MX1 IFITM1 UBA7 MAPT
